Paper: PMC8929001
Source: Rummagene, which extracts columns of genes from supplementary tables. Genes are given as human symbols even where the study used another organism, and not in the table's order.

Column: cimb-43-00149.nxml--Copy_Number
Genes (11): KRAS, PAX5, BTLA, NR3C1, ETV6, CDKN2A, NRAS, IKZF1, BTG1, TP53, CDKN2B
